Gene lists read by software from the paper's tables and supplementary files (Rummagene). Names were converted to human gene symbols, whatever the organism studied; row order is not kept.

Genes (9): ANTKMT, CSKMT, EEF1AKMT3, EEF2KMT, METTL13, METTL21A, METTL21C, METTL22, VCPKMT
Column: main.nxml--MTase
Caption: the organismal distribution of 7BS KMT orthologues in commonly used eukaryotic model organisms, and **Table 1**  Summary of human 7BS KMTs and their substratesHSPA-KMTMETTL21DN6AMT2METTL10METTL21BECE2EEF1AKNMT, FEATFAM86AMETTL20METTL12FAM173BFAM173AKMT4CLNMT

Genes (13): ANTKMT, ATPSCKMT, CAMKMT, CSKMT, DOT1L, ECE2, EEF1AKMT1, EEF1AKMT2, EEF1AKMT3, EEF2KMT, ETFBKMT, METTL21A, VCPKMT
Column: main.nxml--Alisas_es

Paper: PMC10238732
